Gene lists read by software from the paper's tables and supplementary files (Rummagene). Names were converted to human gene symbols, whatever the organism studied; row order is not kept.

Genes (5): HADHA, LDHA, NANOG, POU5F1, SOX2
Column: 41598_2021_92752_MOESM7_ESM.xlsx-Foglio1-Gene_Name
Caption: Tris-buffered saline (TBS)/Tween-20 and incubated with primary antibodies diluted as reported in Supplementary Table **S5**  Supplementary Information 7

Paper: PMC8225828
